Paper: PMC12375238
Source: Rummagene, which extracts columns of genes from supplementary tables. Genes are given as human symbols even where the study used another organism, and not in the table's order.

Column: mmc1.docx-1-Antibody
Genes (17): AKT1, AKT2, CAT, CYP11A1, CYP11B1, CYP11B2, CYP21A2, GPX1, HSD11B2, HSD3B1, IGF1, MC2R, NR5A1, RPS16, SCARB1, SOD2, STAR
